Gene lists read by software from the paper's tables and supplementary files (Rummagene). Names were converted to human gene symbols, whatever the organism studied; row order is not kept.

Genes (10): PDHB, DLAT, MTF1, DLD, CDKN2A, GLS, FDX1, PDHA1, LIAS, LIPT1
Column: DataSheet_2.xlsx-S2-Gene
Caption: information or no follow-up data, 491 HCC patients were included in the analysis ( **Supplementary Table 1**)  Click here for additional data file

Genes (1491): KIF23, SLCO4C1, ANXA13, IFT52, RIT1, PLTP, ABCA8, SPC24, IGFBP3, NCAPG2, PKMYT1, CMTM3, LRP12, KNTC1, TMC5, CDK2, SERPINF1, TRRAP, RAD51, PRMT2IP, WASF2, ADH4, RAVER1, REEP4, SAA2, STK17B, SLC13A3, RAB11FIP5, BIRC3, TRIM37, FGD6, G6PD, ACSM5, TNFRSF11B, IER5, BCL9, EHF, UNC119, BAIAP2L2, GLYATL1, TFR2, NFKBIE, FOXJ3, CD24, HELLS, PEMT, CRYL1, S100A13, NPC1, DSN1, FMO1, ZNF532, PAGE4, PLOD2, PTHLH, KIF11, CSTA, AKR1B1, TUBG1, UCK2, BTNL8, DPYS, RAB32, HMGB2, HLA-DQB2, ABCC5, HSPA1B, GFPT1, GPSM2, ALDH1L1, ENO2, ANXA10, MAGEC2, ASAP1, HES4, GOLM1, RRAGC, HAUS6, CLIP4, CKAP2, ALOX5AP, WDR76, SUZ12, TMEM201, FBLIM1, TSPO, OGDHL, ALDOB, NASP, TMEM176B, MMP1, ABAT, TTLL4, ANG, VRK2, IGFBP1, RASA3, APLP1, XPR1, FGL1, CYP27A1, CLDN4, LGALS3BP, SCPEP1, FAM133A, ZNF239, LRRC3, GBP2, RASSF8, ENPP5, DNAJC10, RAB34, GPD2, SLC4A11, HDDC2, SF3B4, QPCT, FAM111A, SH3RF1, IGSF3, SERPINA6, CLIP2, ITGA5, SUSD1, CNOT6, CAPZA1, PAQR5, UPB1, LDHD, COL1A2, SLC6A12, GPX7, FANCG, UPF3B, B3GALNT1, PLP2, MAGEB2, ZDHHC7, PABPC1L, HSD17B6, PLEKHG2, TMC6, BLM, PLA2G12B, SLC38A3, VCX3A, EIF4G3, CKS2, RFC5, GRN, CNTNAP1, LECT2, MMP10, NRCAM, MED22, ETV5, ELOVL7, OSTM1, FCER1G, TMEM132A, BDH1, PTP4A2, KIF5B, ABCA2, SMG5, CBR3, TUBB, FANCD2, AADAC, SFXN3, RNF34, DHDH, RGS1, CENPL, IKBIP, ADH1A, MSI2, SNRPB, CKAP2L, MFSD6, PCK1, SLC16A9, MND1, CDK4, DDR1, TBC1D16, COMMD8, TYRO3, UGT1A1, PLAUR, MUC13, EEIG1, AGXT2, IFT80, MCM4, SLC44A3, KIF20A, TRAF2, SLC6A13, UHRF1, FBXO5, CCL28, SPINT2, PNMA1, KPNB1, CTDSPL, HNRNPH1, SLC36A1, RAD21, MCM8, MTF2, RAB3IL1, TOP6BL, ELF4, EPDR1, UBA2, OAS3, STIL, CFHR2, OSGIN2, PFKFB1, SERPINE2, CYP2C9, MELK, MAST2, DUOXA2, FRAS1, IL15RA, CIT, MMP14, TACC1, RCC1, TUBA1C, FTCD, S100A11, KRT20, MCM7, HMGCS2, MAL2, CD5L, TSPAN3, AURKB, SLC25A42, BNIP3L, DEPDC1, SPC25, EXO1, TEAD2, B3GNT5, CDO1, S100A10, TMED3, SEL1L3, SFT2D1, LEAP2, MTHFD1L, SNRPN, NCAPD3, CLSPN, COX7B2, SWAP70, TUSC3, MMP7, FNBP1L, MCM3, ITGAV, CYP2S1, HS3ST3B1, CPAP, HP1BP3, CENPA, XPO1, PLG, TGFA, CDC20, MYBL2, CUX2, SLC2A2, CPN1, RAB31, SERPINA5, ZC3H12A, TYMS, CCDC28B, CDKN3, LPAR2, SOX9, EPO, LAMA5, HSPA14, USH1C, MDC1, APOM, APOH, MLLT11, CYP26B1, TUBA3C, PLAU, PLXNA3, MAB21L2, ALDH2, RBL1, APOA2, ZWILCH, LGALS1, KDELR3, ITIH1, METRNL, SQSTM1, TMSB10, GNAZ, CBX5, BACE2, PTTG1, KLF5, SYK, ARG1, IQGAP3, SERPINA4, GPR88, AMD1, ABCB11, HMGN4, DRAM1, AKR1C4, SLBP, GYS2, CYP4A11, GCA, MYO19, CHST11, FKBP10, HPR, PIP4K2A, FABP1, SMPDL3B, SLC1A5, EZH2, MARCKSL1, CTSC, AP1G2, CALU, FBLN1, SAMD5, GLS, WDR6, ANXA2, SACK1D, NXPH4, BUB1, CKAP5, APOC1, CYP2A6, SLC39A1, SLC35F2, LIG1, PON3, S100A9, PLK1, RFC4, SLC47A1, CXCR4, LARP6, TPM4, RNASE4, WDR72, ECHS1, SLFN13, ADM2, CDT1, USP1, SAA1, FLNA, SKA1, FMO3, SYNJ2, PLA1A, NCK2, FLNC, TUBB2B, IQGAP1, HCFC1, LASP1, MYLIP, AQP9, NEBL, CAV2, IQCB1, CPN2, RFTN1, CENPM, SLC9D1, NRSN2, UBD, TRIP13, SERPIND1, PSPH, ZDHHC13, MTMR2, RAB38, MICB, ASS1, PSIP1, GCNT3, TPM3, DENND2D, BRCA1, FMO4, HDAC7, TLR2, GPLD1, PBK, PELI1, PPT1, MCM5, EZR, EMP3, ARNT2, ATN1, DUOX2, FHOD3, MASTL, E2F7, PSRC1, KRT19, SLC7A1, TRNP1, HLF, LYPD6B, CA9, WDHD1, NCKAP1, NUP210, ABL1, CTNND2, C5orf34, TRIB3, PTGES, CXCL1, SORT1, CORO1C, CERCAM, NUP205, MMD, DTX3, SLC17A2, DEPDC1B, SLC75A1, POGK, HGD, DAO, ASRGL1, CXCL5, APH1B, KIF18A, ME1, ARHGAP11A, BIRC5, CLSTN1, KCNJ11, TM4SF5, GLIS2, MXD3, ORM1, PLXNA1, VGLL4, PIAS3, SPATS2, GLTPD2, F9, PAGE1, HGS, CBX6, ABCC3, TPX2, NT5DC2, AGTRAP, SMARCD1, SLC13A5, KMO, IGF2, LIMK2, CTSK, LRRCC1, E2F8, CAPG, AMZ2, ANKRD27, KRABD3, ACSM2B, MCAM, FANCE, SET, PTGFRN, F12, AKR1B15, CYP8B1, LGALS9, SLC16A11, TM4SF20, TTR, EPB41L2, MARCKS, RAP1GAP, SERPINF2, APOC4, BTG3, IMPDH1, CYP4F3, SMC4, CHAF1B, PRODH2, CUEDC1, ADAM15, GTSF1, IKBKE, NAV2, MBL2, NFE2L3, ARHGEF2, ANKRD52, IGF2BP2, C4orf46, NIPA1, MBOAT1, PEA15, HGFAC, CSAG1, NEK2, KRT80, SPATS2L, MST1R, NEIL3, ACOX2, COL5A2, GPT, TMPRSS6, CYP1A2, GINS4, GNA13, GPNMB, PRC1, OIP5, CHAF1A, IER3, SLC2A1, ZNF367, SERPINA7, FUT4, RHOQ, B3GNT9, CPB2, TSPAN13, IFFO2, PLCB1, BHMT, PRSS3, GTPBP2, DONSON, CLCF1, PLEK2, ARSJ, AGR2, GAS2L3, MEP1A, TMEM65, ZNF296, MAT2A, CFHR1, GMPS, FETUB, SEC14L2, TRAF5, PROC, SLC27A5, NCDN, TTC36, PKLR, PFN2, VEZF1, TSEN54, PPM1H, ZIC2, SLC16A2, NTS, DAB2, ADHFE1, VANGL1, SLC7A11, LCAT, MVP, ST6GALNAC4, SEMA4B, GRAMD1A, NRM, FANCI, DNAJC9, G6PC3, SULF1, LAMB1, GCLM, ICAM1, NR1I3, RBP5, SCGN, WDR54, ALDOA, KIF2A, G6PC1, PRPF38A, GPR137B, YWHAQ, ATP8B2, ZNF468, TFF1, ABCB4, TMEM51, TCF3, NBPF15, SLC39A10, CCL20, XPOT, ZBTB12, AP1M2, EIF5A2, TPD52L2, TMEM156, SELENBP1, MYO6, PCK2, CYP2B6, PI3, ACSS1, PAQR4, TM6SF2, GLRB, AKR1C3, UROC1, AACS, TNFRSF21, LIMS1, KHK, UPP2, HRG, GAGE2A, NUSAP1, SALL2, NDE1, ARMCX3, IGF2R, MSH6, RNASE2, PDLIM7, RAP2A, STIP1, TNFAIP2, TBC1D22B, MGAT5, TFDP1, RBP4, RECQL, SMARCC2, SERPINI1, CAD, ELFN1, SULT1C2, CDC6, KIF12, FMNL2, PRAP1, FOXM1, PLCD3, ACOT12, CCNE2, TUBA4A, OLFML2B, FGFR2, LAPTM4B, SMARCD3, TMEM45A, TTF2, RFX5, PM20D2, TESC, CDC7, KRT17, LHFPL2, YEATS2, TIPIN, EHBP1L1, IVNS1ABP, PRIM1, RAB10, TIMELESS, PGLYRP2, UBE2C, FCHO1, BAAT, PGD, CCDC112, SNCG, CDKN2B, TTC39A, GINS1, TCF19, HAVCR2, USP33, ITGB1, TUBG2, TTYH3, PRPF38B, UGT2B11, FOXQ1, NQO1, C8B, PFKFB3, MAPRE1, PDGFRL, CYP2E1, SLC44A5, PMAIP1, PYGB, CABYR, ANXA5, SCMH1, PRTFDC1, MUC1, TCTN2, PROZ, SNX7, NCAPD2, CFHR5, BCAR3, CDCA8, PRAME, KLHL23, PLEK, HOMER3, S100A6, RHOV, SLC2A5, MFGE8, CPS1, ACTL6A, SPINT1, CYP2D6, RAD51AP1, VNN1, NICOL1, LPCAT1, CTSE, ARMCX1, ABCC1, FAM110A, TMEM106C, PBX3, CSF1, RRAGD, SLC27A2, ADH6, RERE, CEP55, RNASEH2A, GTSE1, TRAIP, HMMR, AOX1, PLSCR1, CA14, SPIN4, UGDH, ACAA1, VIL1, SH3BGRL, HDAC2, NUP155, BBX, SLC16A3, MNS1, MEX3C, CA5A, DSG1, POLD1, EPHB6, ASPG, CTAG2, KIF4A, UNC5B, LIMCH1, STK39, F2RL1, CD44, SERPINE1, TNFAIP6, EPHX1, CDCA4, STX7, UBE2Q2, HSPA13, CES2, GAL3ST1, HPS3, VHL, KIFC1, TTPA, CCDC34, STK24, RUSC1, ZNF213, PKIB, YWHAZ, HNRNPR, FOXJ1, BOK, TREM2, RARRES2, FXYD3, NUP43, LRIG3, RCAN3, COL5A1, APPL2, TP53BP1, VTCN1, TRIM32, STMN1, CCL16, VNN2, KIF2C, F2, POLQ, CXCL6, GLYAT, SLC25A15, ACTR2, TFF2, DHRS2, MCM2, ADM, GSTA1, CYP3A4, C6orf141, ATP1A1, RIPPLY1, ESPN, FCGR2A, RRM2, SHCBP1, UBE2S, TAF6, STC2, VEGFB, CD109, CDCA3, HEPACAM, GPT2, ADI1, DYRK2, C4BPB, UGT1A3, LRRN2, SPAG5, F13B, SLC25A19, PYGO2, LAPTM5, ZNF486, GNMT, MAGEA1, NAT2, IFT57, TACSTD2, EIF4EBP1, MAP7D1, PAPLN, DCK, PFKFB4, TK1, PKD2, UGCG, GINS2, TRIM31, RBBP8, C21orf58, SEMA6A, CLDN2, ITM2C, TMPO, ODC1, ATAD2, TMEM158, ETV4, SLC38A4, PAG1, TC2N, KCTD9, PHF21A, EPS8L3, TCERG1, FGG, APP, SPRED1, IFNGR2, HK2, M6PR, CAP1, AKR1D1, SASS6, DVL3, AR, DSCC1, BARD1, LIPC, SLPI, SLC39A5, PITX1, IGF2BP3, UBE2Z, PFKP, IL4I1, RNF44, KIF18B, STARD3NL, PON1, AHSG, DDIT4, ALOX5, BUB1B, HP, FZD1, MAPK13, TROAP, TOP2A, CYP4F12, CLGN, MYBL1, PLK4, COL9A2, ERI1, NFKBIZ, ABCC4, LMNB2, ATP13A2, CIB2, SH3BP1, IGFBP2, SCAMP5, PPM1M, TUBA1B, SCRN1, HSPA6, WDR62, ZNF385A, CENPO, SLC22A1, COXFA4L3, UBE2I, KLHL29, WFDC2, BAK1, MEIS2, E2F1, C6, NHSL3, C8G, EGLN3, PAGE2, CYP4A22, TMEM98, B3GNT3, RENBP, SMC2, SFN, AKR1B10, SLC7A7, TPR, FNDC5, IFI27L2, TBX3, RHBDF2, MID1IP1, FBP1, ETNK2, PODXL2, ZMIZ1, CENPI, POF1B, EDA, PRMT6, ZDHHC20, TINAG, DR1, CCNB1, SLC10A1, NUP62, PHF19, SPIN1, DYNC2I2, GPC4, UBE2T, ARMCX6, WNK2, MAT1A, NEDD1, GMIP, ELOVL1, RAD54L, PCNA, ECT2, TTK, NUP107, RNF24, SLC34A2, SLC39A6, TUFT1, INSIG1, MKI67, CDCA2, MTHFD1, RFWD3, TIMP2, RIBC2, FADS1, FXYD5, CCNE1, MAD2L1, ZNF664, TAP1, ITPR3, GLYCTK, FCGBP, ITGAM, HPX, ALDH8A1, SLCO1B3, SAA4, ALDH6A1, MCM10, CASP2, PYCARD, PDK3, RPS6KA1, DNMT1, MSN, ANKIB1, CYP2C8, TRIM45, RECQL4, TFRC, CLDN14, AGXT, C9, SORD, IL2RG, FABP4, KIF20B, ATP1B3, COCH, ITIH5, OTC, NUMBL, KIF3C, TMPRSS3, ALB, NOTUM, ANO9, PRR11, OXCT1, DEK, S100P, LRRC8B, GIT1, EME1, FOXN2, ENO1, MMP9, CDR2L, MICAL1, CDS1, WSB1, MAFG, NEO1, PHLDA2, RASEF, CTHRC1, ARL14, BCAT1, NCF2, ERMP1, DMGDH, ASGR1, SPP2, SPP1, ANLN, CDCA7, MOGAT2, TM4SF1, KIF15, GCGR, F11, F7, ACVR1B, CFHR4, KIF14, AMDHD1, PPIH, PRKCI, IFIT1, DSG2, ZMYND8, RNF145, RAMP3, C7, GSR, ERCC6L, LRRC1, CCDC93, TRIM55, UGT2B10, ZSWIM5, APOA1, RACGAP1, C8A, CDKN2A, SRC, GLUD1, CKAP4, ARL6IP6, SPSB1, CCDC88A, HMGN1, HPD, ARHGEF16, POSTN, KLKB1, SLC6A6, SIPA1L2, EHHADH, DCLRE1B, XPO7, NCOA7, AMBP, RGS2, SPRING1, MMP12, LIMA1, DCAF16, ZRANB2, DDX11, CA12, MSH2, MAP3K14, LY96, SULT2A1, FEN1, UGT1A4, SLC41A1, GSTM1, CYP11A1, MPZL1, VCX, P2RX4, CENPE, CHML, RTP3, UTRN, ACSM2A, CTH, ANGPTL3, PAH, APOF, SGPP2, PJA1, SOX4, GNPDA1, KNG1, ZDHHC2, FCGR3A, SERPINH1, TMEM54, APOBEC3B, NPEPPS, E2F3, CDCA5, AGRN, HSD17B13, ORM2, POLA1, EFTUD2, SERPINA11, NPAS2, HJURP, COXFA4L2, LDOC1, SLC22A15, KCNJ8, SSX1, ITGB4, TPM2, MED14, TF, CYP39A1, TES, TPBG, CHEK1, ACLY, RAB8B, PAFAH1B3, PIGS, CD14, PMEPA1, RASSF3, PAPSS1, UAP1L1, CDC25A, PIPOX, SHBG, NDC80, CSTF2, DNM1, STX3, GPC1, RAN, ASNS, SARDH, HIF1A, BMAL2, NUDT1, ESPL1, DCXR, POLE3, ADAM17, NOP56, SLC37A1, PLEKHH3, TCEAL8, SLC22A7, TM7SF2, SERPINA10, MYL6B, PIF1, PAGE2B, GPD1L, CCNF, OGFRL1, EEIG2, ZWINT, RAVER2, FGA, NAGS, CYB5A, RNF19B, FMO5, LIF, ZNF83, NUF2, SLC12A2, RGS19, KPNA2, MFAP2, BLMH, HMGN2, PRKCD, ADAM9, TOPBP1, SLC4A7, SPTLC1, PLEKHB2, LGALS3, RNF157, AXIN1, CD58, A1BG, SLC25A24, B4GALT5, HSD11B1, ATXN2L, ACSL5, EVC, ARRDC2, HLTF, CYBB, ZNF292, RBBP4, IL27RA, GSTM2, DUSP9, NDRG1, SPARCL1, LAMC1, UGT1A10, FAM111B, PTGFR, ADH1B, LYPD1, RMI1, CFHR3, CYP4F2, APOA5, CDC25B, ARL4C, CDCA7L, C1QL1, NCAPH, SFPQ, PYCR1, VRK1, ITPKA, PKDCC, DLG3, SPHK1, MCOLN3, PCSK1N, LRRC42, FZD6, COL1A1, RRM1, CBX1, CLIC1, DBN1, MAEL, NEB, LRP11, ASGR2, AKR7A3, CYP7A1, DNASE1L3, GPRIN1, TXNRD1, SERPINC1, HSF2, C4BPA, ACYP1, HMGA1, MASP2, TRIM47, MDK, POLD3, GNB1, KCTD17, ME2, CDC42SE1, TMEM185B, MSC, SLC6A8, UCHL1, NUP85, ZNF207, PSMD2, SUSD4, SRI, PRKDC, WASF1, TNFRSF12A, NCAPG, ADH1C, TNIK, PSMC3IP, ATOH8, CYP2J2, AZGP1, E2F2, SOAT1, SLC38A1, NDOR1, FGB, SLCO1B1, MPV17, CCNB2, RGN, SYT1, CENPQ, ASF1B, POLE2, PAEP, APOB, INPPL1, AURKA, LIMK1, CYP1A1, CSAG3, FNDC3B, TAT, DLGAP5, TKT, ALDH3B1, GNS, ASPH, ACVR1, BICC1, ITGA3, SLC3A1, STX2, XRCC2, TIMP1, CDC25C, MAGEA3, DYNC1I2, AMIGO2, LMNB1, TMEM165, NRAS, GPAM, RAB11FIP1, TACC3, BRI3BP, ASPM, NUP188, FOLR1, RBM38, LRP10, MAGEA6, SCTR, HAO1, APOC3, BLVRA, SLC9A1, CENPH, CHTF18, SLC2A6, UBAP2L, LIN28B, HKDC1, PALLD, GINS3, VASP, TAGLN2, ENAH, DDIT3, DCAF7, ITIH3, NDRG3, CDKN2C, CENPK, CCDC43, JRKL, CCDC14, CBFB, SH3BGRL3, SAE1, POLA2, APOC2, CENPF, TMEM82, PHIP, RAI14, ZNF320, LPCAT4, OSMR, SPINK1, RCC2, RHBG, COL4A5, NAT8, RFC3, NPTX2, RDH16, CYBA, STX6, TMEM164, APBB1IP, SYT13, PANK1, CCNA2, FUNDC1, ADORA2B, NAP1L1, FIGNL1, LAMC2, FUBP1, MCM6, LPA, MST1, SAP30, AFM, LGALS4, DTL, RBP7, CYP2A7, SLC1A2, LHPP, CBX2, SDS, TMEM44, CIDEC, CLEC3B, PRPF3, INCENP, PLEKHA2, MLXIPL, ASAH1
Column: DataSheet_2.xlsx-S4-gene_name
Caption: information or no follow-up data, 491 HCC patients were included in the analysis ( **Supplementary Table 1**)  Click here for additional data file

Genes (5): GNAZ, GPC1, MMP1, AKR1D1, PBK
Column: DataSheet_2.xlsx-S6-id
Caption: information or no follow-up data, 491 HCC patients were included in the analysis ( **Supplementary Table 1**)  Click here for additional data file

Paper: PMC9468823
